Gene lists read by software from the paper's tables and supplementary files (Rummagene). Names were converted to human gene symbols, whatever the organism studied; row order is not kept.

Genes (5): IRF1, CEBPB, ELF1, AR, RELA
Column: 41420_2025_Article_2835.nxml-Table_1-MSLN_vs

Paper: PMC12789440
